Paper: PMC7596330
Gene lists read by software from the paper's tables and supplementary files (Rummagene). Names were converted to human gene symbols, whatever the organism studied; row order is not kept.

Column: fncel-14-569827.nxml--Biomarker
Caption: MS patients were correlated with specific inflammatory/immune-mediated molecules, which were categorized in several pathways (**Table 4**)  Correlation between CSF IgM levels and Biomarkers in MS patientsAPRILLIGHTTWEAKBAFFCXCL12CXCL13CCL21IL-10IL-34IL-35GM-CSFIFNγIFNα2IL-4IL-8IL-22CCL19CCL25IL-1βIL-6CCL2CCL8IL-12 (p40)IL-12 (p70)CX3CL1CXCL10CXCL11CHI3L1sCD163MMP1MMP2TNFαsTNFR1sTNFR2
Genes (21): CCL19, CCL2, CCL21, CCL25, CCL8, CHI3L1, CX3CL1, CXCL10, CXCL11, CXCL12, CXCL13, IL10, IL22, IL34, IL4, IL6, MMP1, MMP2, TNFSF12, TNFSF13B, TNFSF14
